Paper: PMC11269801
Gene lists read by software from the paper's tables and supplementary files (Rummagene). Names were converted to human gene symbols, whatever the organism studied; row order is not kept.

Column: mmc5.xls-Sheet0-2000-2024_QIAGEN_All_rights_reserved
Genes (261): SQSTM1 TP63 RAB27B CDX2 INSR ALDH1A2 FABP4 DSG2 PPIG TRIM2 PITX3 MAOA MAFK ABCB6 HOXA10 PSIP1 CA9 COMMD3-BMI1 FOS TXNRD1 MEN1 TRIM72 FOXO1 MUC1 DBP TRIM9 AKT2 SERTAD2 FZD4 PER2 EMD MYH9 GTF2I BAG3 BECN1 CDX1 GSTZ1 GPBAR1 DOT1L PIKFYVE MEF2D ETS1 CDC73 RPL39 ZNF32 PAX8 POU2F1 CTNNB1 HOXA13 FOXA2 RANBP3L TNF MAFG IL10RA AKT1 OGDH CIC RBP1 MEIS1 EIF2S1 OSM LRP5 FANCD2 NCOA2 AGMAT TRIM58 SKIC8 GPX1 NR1I3 SIN3A FUT8 AGTR1 PNPLA8 TENM1 RBM47 LY6E PCBP1 CYP1A2 AXL SGPL1 USP36 MOAP1 IL33 AHR HELLS BCOR TNFSF13 ABCC1 RBM39 SLC51A HNRNPH1 SLC2A1 CAPN3 LY6K NOX1 ACVR1C VEGFB NR0B2 CTR9 SMC1A SLC6A4 ADAM9 SPNS2 FTO ERVW-1 TNFRSF1A SOX2 FH ADAM32 IRX3 KDM4C RFC4 LHX2 MNT ASB2 TWIST2 CDK5RAP2 PML ARTN STAR SLC10A1 PDX1 BRD2 DPP3 PEX5 ACOT8 DIO3 TRPM8 UBE2E2 HPGD PDE6B NPPB SLC25A13 HIPK1 MCL1 SIRT1 NOX4 ZNF106 COX6A2 PLAG1 GABPA KRAS ARNT KEAP1 PHF1 LACTB ABCC8 FBXL5 ASXL1 MAPK8 TAF6 PLA2G4A IL1R1 DMRT1 CERS2 HNF4A RXRA VDR NEDD4 MEF2A SOD1 SLCO1C1 FOXK2 PBX3 MYCN DCLK1 TGFB1 CREB3L1 CRTC1 SLC27A2 L2HGDH ABCC2 PTGES3 TESC GPD1 EIF2AK4 DDI2 GNA12 ATG7 IDO1 MXI1 MAFF SYNCRIP EP400 NFE2 NINJ1 TRIM55 NFE2L1 NCOA5 MLLT3 FOXO3 ARG1 HOXC8 AGK FOXO4 POR TAFAZZIN ROBO3 SOX17 KAT6A LEP CRYAB CYP2E1 ALDH3A2 MYL2 LRP6 CUL3 TGFBR3 GSR CBX8 ATP5IF1 RXRB IL1B ALDH2 AGT ANG TGFB2 ARL6IP1 NR1H4 SNCA LEO1 ENC1 NFE2L3 TRA2B NR1H3 PLIN5 HOXA9 MLLT1 TDO2 FAM117B CCM2 NR0B1 PAF1 CSF3R LAMA4 FGF1 GLIS1 KIF26B CD163 SSH1 ESR1 PDE1C TOMM20 HIPK2 EN1 GSTP1 NFE2L2 NR1I2 BAIAP2L1 STAT5B NCOA4 BTG2 BCKDK FOXH1 HNF4G MAP7D3 GSTM5 CEACAM1 TSC1 ADIPOR1 EEF2K

Column: mmc8.xls-Sheet0-2000-2024_QIAGEN_All_rights_reserved
Genes (384): GBP3 FAM117B TXN PGK1 PCOLCE2 ABCA1 NFE2L3 TGFB1 RPN2 GSR PRLR PPARG CBLC VHL BDNF HSPA8 RAB11A LDB1 APOE RXRA STAT5B CREB1 ACOX1 CST7 ABCC8 SMPD2 SNCA PLIN5 SOD1 BACH1 LONP1 GSE1 PCBP3 TNFRSF1B SKA3 ABCB7 CUX1 AKT2 NR2F1 NOXO1 LEP PPP3CA C1QBP SP1 ALDH2 MCL1 UTS2R LAMA4 BRD2 DYRK1B EPAS1 STK17A GPX1 CLPX ATG16L1 PER3 PDCD6IP MUC1 LMO2 ADGRA3 CD38 FLCN SIDT2 SH3GLB1 ULK1 HOXA13 RING1 FOXO4 TCF20 EIF2AK3 ADD1 NRG4 FXN RNF187 TNFSF11 LY6K KITLG HSPA5 LIPC MYOT GFER H3C14 CYP1A2 IL6 GNA12 AFF1 SIRT3 CBX1 LRPPRC VEGFB IRF2 PML PRKAA2 TFAP2C NFE2L1 LIPE DUSP1 NR0B2 KIF26B BBC3 SND1 OTUD7B HIPK1 APOA1 SLC10A1 AGTR1 PEX5 PRKAA1 NR0B1 GPD1 RLN1 PPARGC1A ARNT NOLC1 IL2 IVNS1ABP ACOT8 DUSP6 TNF NEK7 GSTZ1 PLOD1 HDAC10 WT1 TMEM106B NR1H4 GABPA CTSG HIPK2 NFE2L2 PAPPA CYBA NHERF2 GADD45GIP1 PRKCG APP VPS36 NR1H3 TCHP KLF6 PFN1 NRAS NCOA2 PNPLA7 NRF1 SMARCA4 NR1D1 STAT5A FH PRKCB SPTBN1 CEBPB DPP3 GRM5 SLC51A USP19 TLR9 ZBTB20 ULK2 FBXO32 PDLIM5 CENPN DYSF SNCG STIM1 NPM1 PSEN1 RELB PLEKHM1 VEGFA CNR1 RNF31 PLA2R1 EIF4E ISG15 IL1B UBE2D2 SLC25A4 TFAP2A STAT4 CYP3A4 ABCB6 USP14 NR1I3 STAR RORC NR5A2 PNPLA8 MKNK1 PDZK1 PPIG CIB2 SGMS1 MYC ID1 SEMA3A NR1I2 MYRF IL1A XIAP JUN CDC42 KAT8 SLC5A5 MTDH MRTFB TSPO GPER1 SIGLEC8 SNRPA ADD3 TXNRD1 NEDD4 HNRNPL ABCC2 CYP2E1 FGF1 LGR5 GSTM5 TAOK2 ADIPOR1 KLF9 MMP9 CBX5 MCTS1 KIF21A MFSD8 ROCK2 BTG2 ASH2L DDI2 KAT2A FECH IBTK SP3 NPY NR2F2 MAFK MEF2D EIF2S1 SMYD1 AGT CBX3 RAF1 NCF2 TENM1 APOA2 IL22RA1 RNGTT GATA3 MAP2K6 MAFF CYP4V2 HDAC1 MINDY1 GCG NDUFAF3 HOXA10 FBXL5 CEBPA GSTP1 SLC16A3 HNF4A ANXA7 EGF KEAP1 FKBP4 NCOR1 EOGT SLC25A13 SIN3A NPAS2 TUB FTMT FOXO1 FOXO3 SYVN1 COX6A2 ESR1 POMC MAFG SERPINA1 MNT SUPT16H IFNG NPPB ERBB2 PRKAG3 MRTFA POR EEF2K AHR PSMA1 HGF PSMB5 OTUB1 NOX1 NOP58 ESR2 TRA2B TFRC ISX SQSTM1 CARM1 POU2F1 MTA1 ZFAT MET PRKN KAT6A CYP1B1 NFU1 CHD1L NR5A1 EHMT1 ADAM17 RAD51C EIF2AK4 NFE2 CHTOP TNFRSF1A ABCC1 UBE2E2 MBD2 IRF6 ADAM9 FOS RASSF1 PPARA PER2 ZC4H2 BCKDK STAT3 ATG5 ATP5IF1 KDM5A IDH3B ANGPT2 SCAP HP NR3C1 GPBAR1 PRL BRINP1 SHC1 SIRT1 KRAS ABCC4 UCP1 FUT8 AKT1 CLPP PDE6B TRIM72 FANCD2 UBQLN2 AR GNMT CHI3L1 NEU1 FOXM1 IL10RA CSNK2A2 MOAP1 CEBPE ALDH3A2 KDM5B PDZK1IP1 MECP2 ENC1 RANBP3L PTGES3 AIRE ATG7 SLC2A3 PSAP LGR4 TRIM2 TDO2 IL33 AKT1S1 H4C16 AGRN RBBP5

Column: mmc12.xls-Sheet0-2000-2024_QIAGEN_All_rights_reserved
Genes (1132): SP110 ORC1 IL17A CCL2 TFCP2L1 SPARC RORA TGFBR1 CDC23 LY6H CGAS PABIR1 SIM1 MUC1 SMAD3 SIGLEC11 AP1M1 LMO7 APLN BMAL1 ATP7B NFAT5 ITCH NLRP12 NELFE MAPK14 CCR2 NCOA2 CHEK2 GATA1 KLF4 TCF4 HEMK2 MTOR GABPA CASP3 COXFA4 CASZ1 ANXA7 ATM IL3 IFNG ETV6 PCLAF FOXC1 LGALS1 IRGM EIF4E HDAC2 ARNT2 IL22 HSPD1 LGR5 FASN MYCBP ULK1 PHF6 MOAP1 ANKRD17 MAPK1 E2F3 SMTNL1 ERBB4 CCN5 FOSL1 SPHKAP ANGPT2 MXI1 SELENOH DAPK3 PBRM1 PTGFR KLK4 ITGB1 WWTR1 KCNIP3 MDC1 LATS1 WNT3A IGFBP7 CLIC1 MAFG FANCC DUSP2 MMP9 MMP2 ARIH2 RHO SNCA NR1I3 TNFRSF9 GSTP1 TRIM2 USF1 TFDP2 USP28 PISD BANF1 TENM1 NKX2-3 ZC3H18 CREB3L1 ZC3H12A TNFRSF1B GPBAR1 SIRT5 VHL KLF5 IKBKB CDX2 ABCC10 STMN1 TOB1 PTGER2 H2AX CHGA BCL2L1 PML INHBA JUN CDK3 WNT2 DMTN MTA3 TXNIP STAT1 ADAR STAT4 IDO1 OSM PTGS1 NLRP3 TRAF6 NR1I2 CD44 GON4L GAMT SMOC2 PCDH11Y CSNK2A1 SOST KREMEN1 MAFK SYVN1 GNA15 HIRA CD8A SHARPIN TGM2 TAOK2 PTPRJ IL21 SRSF1 UPF2 TRADD GNG13 ZNF319 E2F7 STOX1 TRIM3 IRAK3 LIN9 PYDC2 H2BC3 KMT2D CSK GMNN CDKN1B CCL5 HPSE CST5 LDLR SNAI1 NRG1 B2M ITGAM GLDC ARRB2 IL38 CITED2 VIP KLF3 CNR2 TTK AKT1 MAP1B HAND2 SLC2A1 KIF1B ETV7 HBEGF KITLG NQO1 VAMP1 SUMO1 MERTK BDNF SLC16A3 GRB14 XRCC2 ZBTB17 PDGFB CCL11 IRF2BP2 HTT IRF9 VSIG4 GATA4 KRIT1 IL33 POU2F1 CDCA8 CBR1 FOXL2 IFNLR1 PLOD1 EP300 KRAS PPIF PHACTR1 SOX3 IL18 PRKN USP36 IL10 WBP2 HMGA1 PPARG PAX8 PRL CLC ARID1A PPP1R13L PLG POLK VIRMA IL4 NRAS FOXO4 TP73 BCL2 NFKBIA FOLR1 ITGA4 RHEB KDM5B FSHR MCM2 PPARA KLF11 EEF2K CFLAR GPR174 AGTRAP CHUK MDM4 CREBBP TSC2 CCPG1 BNIP3L GNA14 DOK3 IL6 STING1 CAPN3 H3C14 STAT5B RPL18 QKI NPM1 SCT SOX2 CCNK ADD3 CLPX TNFSF12 FOS LATS2 KAT2A NFYC ARHGDIB GDF2 SYK RORC TNKS ELAVL1 ERRFI1 HMOX1 GPS2 BRD2 XRCC5 ABCC8 AADAC AREG PRDM1 N4BP1 SHC1 IPO7 PLIN5 ADCY3 TNFSF13 SFRP4 PRKCD FRMD6 CD38 RPS15 KLF1 APP RUNX2 GABARAP SLC25A13 NR1H3 MAFA BTG2 RUVBL1 PELP1 STAT3 IREB2 PSEN2 BACH1 HOXA4 SIGLEC8 CYP1A2 TREM2 RUNX1 LEP USP39 TAB1 LEF1 CDK2 FYN RIPK2 PAM ZBTB32 PADI2 IL13 PLA2G4A BMP10 ERBB3 LGR4 STAT6 DLL4 PF4 CLCN5 E2F1 CCR9 GUSB APOE NR3C1 GSTT1 RRP1B EZH2 NONO TNFSF13B NFKB2 RABL6 RBMS3 RARS1 THPO FOXN2 TDO2 ABCC1 CMPK2 IRF4 UPF3B BARHL2 DKK1 YBX1 CPXM1 VCAN MUC2 MAPT TRIM16 H1-5 AIP FBXL7 TRAF3 IGF1R SIRT1 VPS26B BECN1 MAP3K7 UBAP1 KLHL13 POLD4 CD40 CARM1 ARNT NLRP2 CAMK2D CD28 JAK3 AAMP BMPR2 ERBB2 MAP2K1 DENND1A MMP14 ZNF507 ALKBH5 CCND1 PTEN DGKD IL1A APC RBL2 FTH1 NOX4 IKZF1 MAP3K11 HDGF RNASEH2B PPP3R1 MTDH TGFBR2 ADD1 TRRAP PPP2CA HAVCR1 LRP1 PTHLH EGR1 NFATC1 PNRC1 SMARCA5 JAK1 OGA NLRC5 TNFSF11 KDM8 SCAF8 YAP1 ACKR3 APCS ZBTB7A AGTR1 MYOCD PPP2CB THRB IL1R1 MCTS1 C8orf76 PNISR OGT AJUBA IL10RA SLC9A3 TBX2 RAF1 ARHGAP21 METTL16 MYC MMP11 IFNA2 HSF1 MAPK8 GATA6 STIM1 OTX1 CDK5 NR4A1 NFYB SLFN11 AGT ACO1 GJA3 TPH1 PIM1 GPR15LG MAPK7 SFRP5 AIRE IRF1 CD53 MFN1 GSK3B MET RNF31 CYP1A1 F12 ABCD1 NFIC CDX1 CDC20 NEK7 KAT5 MYB SPI1 FZR1 ESRRA PSTPIP2 TLX1 TREM1 BRCC3 NOS2 MAP4K4 TFRC APOL1 TBK1 TNRC18 PRNP ZYG11B HMGN5 KDM6B EBI3 CDK4 ADCYAP1 HDAC1 CYP11A1 LCN2 IRF3 RASSF1 DAGLA EGF SBDS SRF GPBP1 UXT YTHDF1 BMP7 CYBC1 NUPR1 MECP2 HIPK2 INSR BBC3 PRSS3 HJURP GPNMB MEF2D ANP32A HERC2 FAM13A SLC15A4 SUPT16H MAPK9 MUC16 DYSF CDK5R1 SP3 NR0B1 PPP3CA FOXP3 CDK1 RELA ELK1 FFAR4 SMARCB1 PSMD10 PRDX1 EWSR1 MYD88 ESR1 ATG5 HBP1 IRF6 TLR4 WWC1 TRPS1 PKP3 SYNJ2BP STK11 CHD1 LGALS3 NDUFV1 TKT LETMD1 BAP1 PLA2R1 KIF18B SREBF1 PALMD LLGL2 ITGA5 TIRAP SATB1 ZBTB10 GJA1 FBXW8 AGRN TNFSF10 PDE6B AKT2 NFE2L2 PHLDA1 IGF1 TYK2 TCF12 PLA2G2F STUB1 PARP1 IL27 SOX1 NGEF YY1 NEIL2 E2F2 ZNF768 DDX5 MAP2K2 DCAF1 GNAS TFAM IL1B SIX2 NOXO1 LIPE IL36G SELP PSMB9 IL15 RXRA TXNRD1 PTGES ILF3 IGF2BP1 FGF2 GSTZ1 IFNAR1 SFTPA1 LDB1 LTA GH1 TOR1AIP1 OLFM4 USP18 TAS1R3 CYP24A1 STIM2 H2AZ1 AIM2 RNF187 TLR3 PTGS2 E2F4 HMGN1 CHFR HFE CNOT7 SLC7A2 AR NCOA3 EGFR DPP3 VTN ACOX1 COL18A1 CXCL12 NFYA BPHL MAP3K1 IL7 F3 CBX2 RBP7 TGFB1 POMC ISG15 TLR9 CARD18 CAMK2G ECSIT RIN1 GSDMD FOXO1 CACNA2D2 TIA1 CDC7 MAP2K4 TRPM2 PDX1 NR1H4 NFKB1 CRP MOG MEX3A CD47 SMARCE1 ZNF496 TCF7L2 COP1 FBXO32 HCAR2 FH CISH KDM1A GFI1B MED1 PAX6 PKM DENR SIN3B WNT1 NFE2 CSF1 TGFB3 MAPKAPK2 TLN1 TCL1A NLRC4 REEP5 SPRY2 SENP2 F2 BCKDK PPARGC1A NR3C2 TERT NRF1 MBTD1 RAC1 TFDP1 FABP3 CHIC2 PEX5 GNA12 ZNF143 CDKN2A ACSL4 TBX5 TFEB ID3 NEUROD6 UCHL5 STX18 CKAP2L BRD4 CNOT6L S100A6 ESR2 ZC3H13 MYOD1 SIN3A ADAM21 EGR2 IKBKE CCNE1 MAP3K14 HDAC3 PRMT1 FGF1 CEBPD GABARAPL2 COPS5 FAM168A IDH2 FOXM1 FANCD2 ERG ANGPTL2 DLL1 FAM117B CHEK1 INTS13 SENP3 ABCD2 LAMA3 BCL6 TAFAZZIN RPSA RCAN1 IGF2 RXRB POPDC2 PIK3CA RUVBL2 ATP5IF1 ANAPC1 USF2 GATA2 NOX5 ADORA2A COPS8 SLC5A5 TACR1 TP63 REST CNTF CELA1 CREB1 GNRH1 CYP2E1 CARD16 MEF2A PIK3CG CDCA4 PDE1A UBE2E2 FUT8 SREBF2 BIRC5 ITGAV TAP1 ZBTB16 WAS TRAF3IP3 PLRG1 MITF KLF6 JAK2 MCM3 SND1 OPRK1 TP53 BTRC P2RY2 CDK6 KLHL9 HELLS CD274 DLX4 PRKDC L2HGDH BCL3 ATF3 TIPE2 EDN2 TOX PIN1 TYROBP THEM4 SPTBN1 RNF149 RRAS2 FAS TRPA1 DMAP1 PSEN1 TCF3 ZYG11A ZNF140 FZD7 CHI3L1 SNX9 SH3GLB2 LUC7L3 LRP5 HAVCR2 CDK19 CD8B INSIG1 KDM3B MSH3 CASR ORC2 PHF8 GPR148 CD200R1 XIAP ITK GPD1 HRAS TRAF3IP2 TSC1 SOX4 CMKLR1 MNT NR4A3 NSUN6 SQSTM1 CEBPA SRSF2 SNRPB CERS2 ADGRV1 CDH23 DNMT3A CYP1B1 PSMA1 CACNA1C DBF4B IRF2 KAT2B CYSLTR1 ACOT8 EIF2AK1 ROR1 MYBL2 SOCS1 HIF1A APOA1 NKX2-1 NELFCD SYNPO CTLA4 SMARCA4 DNM1L TNFRSF12A KEAP1 RPN2 SLC2A3 ZFPM1 NPC1 AVL9 RELB GPSM3 MAPK3 LIPA DIO3 CEBPB AKR1B1 E2F6 TRIM72 UBE2I AGA SHOX ME1 RARRES2 FBXL5 MAFF SGPP1 ZSCAN18 EIF2AK4 ITGAL TNF CDH16 COMMD1 NOTCH1 CNR1 MBD2 HMGCR OVOL2 UROS HK1 FBXO22 PLCG2 LRAT S1PR3 P2RX1 SIRT6 PHF5A B4GALT6 CDC27 SOD1 PURA ALDH2 E2F8 CPTP FCER1G KDM5A CD40LG GATAD2B EZR PCM1 VEGFB ALDH3A2 GFPT2 PLK1 NAE1 ROR2 MFAP5 MRGPRX3 MTHFD2 DYRK1A VDR RBX1 FXN PARG PDE10A RBM20 WTAP PIK3R1 ABCB6 REL AZU1 DHH RNF130 PLAA MYO1B NFU1 MARK2 NRIP1 PGR PTPN6 EP400 CSF2 TREX1 CD3E KCNE3 POU5F1 SMG6 PRAME TAL1 PTH CHRNA7 NEFH HIPK3 RARA UCHL1 HNF4A CLEC1B PSMB8 TRAPPC4 FOXO3 CDKN1A PRKAG3 APBB3 PRC1 SAMSN1 PTGDR ADAMTS12 FRS3 LMTK3 LMO2 ATF1 NLRP7 PARK7 UHMK1 TAPBP ZEB1 SHH PAX7 ITPR2 HBB TNFRSF1A SUMO3 SOD2 SIX1 CAST ITGB2 MYCN SOCS3 FLCN BRCA1 TWIST1 ARL4D CD24 CHD8 CTNNB1 NANOG HIPK1 LBH PTAFR NFE2L1 CKS1B SOX17 MAP2K7 IL5 CHKA CNGA2 AHR HOXA9 EPO CTSG SALL4 GSR PAX3 HNRNPAB RBPJ ATG7 RNASEL C1QTNF1 GLI1 WNT5A MDM2 CDKN2B CTSB USP8 LMAN1 NAGLU SCAP RBL1 NFATC2 SASH1 IL22RA1 THAP1 PEX14 ENO1 NDUFA13 VEGFA RB1 SP1 ID2 PSMB11 DNMT1 ASB9 DGKA GABARAPL1 HOXA10 FHL1 NTRK3 MEF2C KIF21A CELF1 GAST CSF3 ENC1 IL1RN ZFP36 EIF3J MAP2K3 ATF4 NR0B2 RCE1 ACVR1C TFAP2A EIF2S1 HECTD2 ZC3H8 NMU AGTR2 PHB1 POR PDK1 RSPO3 SMARCA2 MXD1 KREMEN2 PTGIS NCOR1 KRT14 TUB SIGLEC9 TRIM37 TFAP2C BHLHE40 IL32 CCL20 HGF IKBKG IL6R DIABLO CA9 PDZK1 METTL3 TRAF2 HMGB1 EPAS1 ATG16L1 KIT RET IL2
